Paper: PMC8390368
Gene lists read by software from the paper's tables and supplementary files (Rummagene). Names were converted to human gene symbols, whatever the organism studied; row order is not kept.

Column: 41388_2021_1932_MOESM8_ESM.doc-0-Gene_name
Caption: provided in Supplementary Materials and Methods. Specific siRNA sequences are shown in Supplementary Table **S1**  Supplemental Table 1
Genes (6): BRCA1, BRCA2, CRIP1, KPNA4, NBN, RAD51
